Source: Rummagene, which extracts columns of genes from supplementary tables. Genes are given as human symbols even where the study used another organism, and not in the table's order.

Genes (7): BAG6 C6orf47 CLIC1 GPANK1 MSH5 PRB3 WHR1
Column: v1.xml-Table_1-Unnamed_0

Paper: PMC7135944
